Paper: PMC10274884 (part 1 of 4)
Gene lists read by software from the paper's tables and supplementary files (Rummagene). Names were converted to human gene symbols, whatever the organism studied; row order is not kept.

Column: media-7.xlsx-Sheet1-Gene_Name
Caption: pathology, temporal profiles for individual proteins were determined based on Spearman correlation scores (Rs) (**Supplemental Table S7**)  Supplemental Table S7: Individual protein abundance correlations (Spearman) with TDP-43 histopathology stage
Genes (2223): SEPTIN9, ATP5MJ, GPD1, ENAH, MFF, SRSF9, ARPC1A, DYNC1LI1, ADD3, PFN2, MAT2A, PMVK, NDUFS1, PSMA4, COPS5, AP2A1, MYO5C, SCN4B, COX7A2L, IVD, MT-ATP6, B3GAT3, SERPINB12, G6PC3, PSMB3, TRIM28, PALM, LDHD, SLC2A6, ANXA1, CTBP1, ADD2, ENDOD1, TJP1, MLF2, PEX14, KRT14, TRAPPC2L, C6orf136, TPI1, TMED9, NDUFA12, CD99, EEF1B2, SERPINA1, STBD1, RPS26, CST3, TMEM109, ABCA2, GGCT, MBNL1, FHIP2A, NCEH1, SIRT2, YARS2, FAIM2, AOC3, DNM3, NNT, RPL22, BCKDHA, UQCC2, CA1, SEMG2, S100A13, QDPR, TMED10, MYH14, FXYD7, ISCA2, TIMM8A, PTPA, DNPEP, ATP1A3, ATP2B4, NIPSNAP3A, ADAR, CRYZ, MAP1A, PON2, RAB6B, YWHAE, HAL, KIF21A, RUVBL2, CRAT, NIT2, RABGGTB, ACTR1A, APP, PDHA1, NDUFA11, HDLBP, CSTA, RBMX, NDUFS8, LRPAP1, FAM3C, DPP7, CD82, HMOX2, PPP1R7, YWHAQ, LARS1, ETF1, GPD1L, NID1, SNX12, VARS1, PGD, CNTNAP2, TMEM35A, PLSCR4, SRP68, POLDIP2, RPS5, ARPC5L, TCP1, LPCAT2, NEDD8, MRPS23, PPP1CB, GBA1, SFPQ, NDUFB11, TIPRL, ARFGEF1, MAOA, TOMM70, RHOT1, OSTF1, SYTL4, SERPINB1, RPL14, NDUFAB1, EML2, DBT, VDAC2, HSPB1, NTM, RPL17, DPYSL5, COL1A2, COL4A2, GALNT2, TPP2, VAT1L, SCD5, SLC6A9, MATN2, NONO, GFM1, MMP9, EMILIN1, G3BP2, NDUFAF4, CALR, ANP32A, PNPLA6, SCIN, SNX3, RAC1, RPS20, IDH1, EIF6, PLCD1, SERINC1, CLCN6, NACAD, GDPD1, SLC12A5, TTR, ENTPD2, SOD2, TMOD2, H2BC18, LDHB, WDR37, MT3, LGALS1, DNAJA1, DCTN4, TPM1, TPM4, DSG1, TIMM50, RTN3, PHKA1, ESYT1, TRMT10C, CFH, SEC24C, BKGD, GPX4, GET3, ARL1, PARK7, MX1, SLC25A5, NAMPT, HLA-B, PDHB, ALDH6A1, IRGQ, VAMP2, MAP2K1, RBFOX2, ECH1, SFXN3, HSPA8, CAPN1, NAPA, VCAN, EPHX1, IQGAP1, ELAVL3, NDUFA3, PKM, RAB17, MYLK, CHCHD6, HEBP1, BDH1, CCT7, FKBP8, MAP2K2, PPIB, PTMA, IDH3B, GFAP, KRT17, MT-ND4, EIF2AK2, PLEC, HPRT1, SNTA1, TMED2, EEF1E1, ALYREF, PGRMC2, PITPNM1, SPARC, FBN1, PHGDH, RPL39, ATL1, ISOC2, GOT1, PHB1, RARS1, UBE2N, TWF2, GNAZ, EIF3C, RTRAF, VPS26A, ASPH, NOVA1, GSTT1, PDIA3, ACLY, SCFD2, MIEN1, PCMT1, LYRM4, GSK3B, VDAC3, APOA1, VAMP1, PDHX, SNAP91, C2CD2L, LSS, ITGA7, YWHAB, TGM2, KARS1, SPOCK2, NAGK, FARSB, RAB31, RRAGA, RPN2, RAB6A, ANKH, EEF1A1, CTSB, ACP1, DCTN1, RAB8B, COPS2, ELAPOR2, CTSD, UQCRH, ARPC2, ATXN10, PSMD1, RPL6, RPL18A, LDHA, BPHL, DBI, KRT79, PGM3, VIM, EIF3G, S100A16, PCSK1N, MCPH1, OSBPL8, RPL30, ELOC, MAP4, WFS1, PABPC4, EIF5, PEA15, HSPA4L, SEPTIN7, ATPAF1, NPC1, CADM2, DYNC1H1, FCSK, AK2, DNAJB4, HSPA4, LAMTOR4, FAHD2A, DCXR, KRT10, MCAM, AP2M1, PRDX3, MTCL3, H2AZ2, NCAM2, ACTN1, RNF40, IDH3G, GJA1, EPB41, ACADM, IARS1, CLTA, XRCC5, NDUFA5, RPN1, ACAD9, COTL1, RPS9, CORO1B, GORASP2, CLVS2, VPS26B, NID2, WARS1, RABGGTA, MTDH, IMMT, SLIRP, AHNAK2, DGLUCY, PSMB1, RPL36, ACADVL, AIP, IST1, ALB, H1-4, EIF3J, RPS8, CPA4, RPL23A, MRPL38, HADHB, EIF1, EIF4A2, EIF4G1, C1QC, PCYT2, UBE2V1, ACO1, MRPL47, DDX1, LAP3, P4HB, FAF2, ETFDH, PSMA5, RHOB, PTRHD1, APEH, ITGB1, ATP5F1A, GDPD3, NDRG2, TRPV2, KPNA6, KRT78, LAMC1, NDUFS3, CD81, LTF, USO1, BLMH, ATXN2, VPS51, HBB, UPF1, TSFM, PSMC3, ADSS2, ALDH7A1, STS, MYL12B, SEC23IP, PSAT1, INPP4A, SIAE, PSMB4, HSPH1, MYL6, NMT1, STOM, RPL27A, AIMP2, TNNI2, PSMD3, MAP2K4, ANXA7, WARS2, CST1, TXNL1, CCDC92, EPRS1, VPS35, CCDC47, COQ10B, EMC2, NPM2, EIF3H, HGS, UBE2D3, CYB5R3, DDX5, PABPC1, ARSB, KRT77, COL2A1, SEPTIN4, APOL2, YWHAZ, AQP4, CDS2, TUBA8, RAP1GDS1, HNRNPK, VAT1, RNF170, ELAVL1, RAB35, COPE, TIMM29, JUP, FLOT2, IPO9, ARPC5, PGM1, MAPT, ACSL6, GPHN, RPS14, TPR, FAM120A, RUNDC3A, TPRG1L, PLBD2, ISOC1, CREB3L4, H4C1, ATP5PF, MLEC, NDUFB1, GDI2, TPM2, ACP2, PSMC4, CAPRIN1, RPLP0, RDH13, ATP6V1F, STIP1, TAGLN2, NPC2, GNAS, KHDRBS1, GNB1, EIF4G3, ACOT13, CAVIN2, PPP2R5B, PSMD12, CLIC4, TUBG1, THRAP3, ENPP6, SLC25A24, CYB5R1, SYNM, C1orf122, HNRNPA0, MOGS, NRCAM, TNR, ACTR2, AKR1C1, HYOU1, SUCLG2, CDS1, ENO2, ATP6V0A1, PROCR, ARPC3, C2CD2, NEFL, CNP, TAPT1, RPL4, PLCD3, TUBB2A, DCLK2, CRIP2, PPP2R5E, PSMD6, TPM3, DST, RACK1, SLC17A6, TOM1, HEXB, ZNRD2, COL18A1, ACTL6B, ISCA1, SNAP25, RAB3C, DNAJA2, GNB2, VCL, NENF, OS9, HPX, UBXN1, DARS1, EZR, LYPLA1, BLVRB, CSRP3, AP2S1, C3, P2RX7, EIF2S2, NOVA2, ACSL3, NDUFA13, EEF1D, RABL3, STT3B, FBXO7, ATP6AP1, CKB, UBA1, TK2, C11orf68, TNS1, BAG3, ERP29, OCIAD2, PSMD7, PALLD, HINT3, CSRP1, ACOX1, GRHPR, AGK, SORD, GPM6B, PNP, STX4, NFS1, PPOX, PTGDS, MOBP, HNRNPUL2, ELAVL2, RHOA, KPNA4, MAPK3, KRT33B, KRT4, UBE2O, SOD1, RAB6D, SQSTM1, CAV1, NDUFA10, STT3A, TMEM43, EMD, SRSF6, SAR1A, COPS3, MAP6, CISD2, COPZ1, EPB41L3, UTRN, PURG, TPP1, SVIP, MARCKS, BIN1, BCAT2, LRPPRC, ARL8B, CRMP1, NPM1, PDXK, RAB11FIP5, COPB2, POTEF, FDPS, SNRPD3, OXCT1, CADM3, PFKM, HNRNPDL, HSPE1, MESD, CAVIN1, MAPK1, AKR1A1, SDHB, MYH7, CAND1, LY6D, TBCD, CTTN, OXSR1, UQCRC1, RNPEP, LGALS9C, FXR1, CCT6B, GLRX3, BCAM, SPATA20, TBCC, HEPACAM, ATP5F1D, PGK1, UMPS, FAH, ANXA6, PRKCSH, IDH2, MPC2, CAPG, CLU, CA8, HBA1, TRAPPC3, RHEB, PPP2R1A, ADH5, UGP2, MRPS22, SERPINB6, SRC, TWF1, EIF2S1, GNAI1, TMX2, NDUFC2, SERPINE2, CAP1, PRKAR2B, NSFL1C, ATP13A2, SDCBP, RALA, ABCC6, STMN1, GLIPR2, DDX6, PMP2, KRT1, NME2, DNAJC11, HADHA, CRKL, BTF3, NIF3L1, F13A1, GSN, TPD52L2, CPNE3, NCDN, DYNC1I2, ELOB, HSPB8, SDHA, DHCR7, HP, KLC1, PRELP, PPME1, ASRGL1, FAM168A, GRIN1, DNAJC6, PLP1, KCNAB2, KPNB1, COPA, GLUD1, GSDME, AHNAK, NDUFV3, ESYT2, GRPEL1, UGGT1, RAB3D, HSDL1, PGM2L1, GPX1, SLC9A6, SCCPDH, CALB2, C4BPA, EEF1G, H1-0, TUBA4A, SARS1, COPS6, LNPEP, GPC1, LYZ, QKI, PRMT1, GAA, STXBP6, RPL34, OGDHL, KRT9, HACD3, RPS23, ATP5IF1, GPD2, ATP5F1B, PPID, TJP2, COL6A3, ODR4, EIF2AK4, UBE2M, FKBP4, GDAP1, A2M, PSMD11, MRPL12, AP2B1, CAPN2, S100A6, SLC6A11, VAPA, NOMO2, AP3D1, LMNB2, TRIM3, CFL2, BSG, IARS2, MYO1C, AKR1B1, EIF3F, SSBP1, DCLK1, LGALS8, DMKN, MRPS28, PSMB5, NUCLEOLIN, PRKAR2A, CA2, TAGLN3, RPL11, PSMB2, HUWE1, SRSF1, H2AC21, NECAP1, DCTN3, SNX1, PRDX6, SSB, CASKIN1, SMS, CS, SYNCRIP, CD44, SEPTIN8, MAPK10, RTN4, EIF3A, NDUFA6, ANKFY1, ACTG1, BNIP1, CPT2, RPL9, CC2D1B, ACTR1B, SRPRB, STXBP3, HNRNPA1, B2M, SYNGR3, HNRNPA3, LMAN1, CLTC, ADD1, SLC4A1, RIDA, CHDH, ASNS, GPR107, STOML2, CRYAB, GPNMB, MT-ND5, MICOS10, L1CAM, ASPNAT, CD47, SRSF2, ELAVL4, CNTN1, RAB1B, RPL10A, PSMD13, CD163, UBR4, LAMTOR1, NAXD, MYO18A, FN3K, DUSP26, CYC1, TXN, CPEB3, SCP2, MAP1LC3B, GNG5, GRB2, PSMD4, RASIP1, CCT3, USP15, HSPA2, NBEA, RAB11B, PACSIN2, PITPNA, GIMAP1, VSNL1, NT5C, ACO2, ATP6V1B2, CSTB, SLC41A3, ACOT9, CLCN3, NHERF1, TMCO1, TSPAN3, SUCLA2, MYL11, MGST1, DDT, SF3B3, UFC1, MEST, NAXE, ASAH1, EIF5A, HSPA1B, EPHX2, TNC, FLNC, MTX3, STK39, DLST, SLC44A2, SRM, RPL26, SCRN1, CLTB, COX5A, APOE, CNRIP1, NDUFS5, GLTP, ENO3, TXNDC17, ME3, RRM2B, S100A10, DNAJC10, CAMKK1, SNCG, RAB1A, PGLS, CADM4, ISCU, DIABLO, HK1, PLIN3, RPL36AL, PRPF8, PNPO, OSBP, SLC25A3, FUBP1, CLIC1, RPS25, CMBL, GPR37L1, FHL1, AHSG, SNRPG, KRT31, TMED4, RBX1, BZW1, ACSL4, PYGL, PSMA2, DDX3X, ITGAV, ECI1, STAT3, PSMD2, PFDN5, ANXA11, RPS10, HIGD1A, GGH, CHAT, ATP6V1H, HINT2, LAMP2, PHYHIPL, SCFD1, DRC4, DHRS7, PTPN11, CLINT1, DAD1, NDUFS4, RPL13A, RAB4B, RRBP1, COX6C, GMFB, LRRC47, BRK1, GLRX5, PRKRA, C4B, HIBADH, GHITM, MTX1, TMED7, ATP5PO, EIPR1, LOC102724023, BSCL2, PI4K2A, CMPK1, COX4I1, SFXN5, ARHGAP1, PAFAH1B2, SELENBP1, SSR1, SNX6, PIP4K2B, MIF, ARL2, CTSG, CACNA2D1, VPS52, CYFIP2, TST, MYH11, ARFGEF3, PHF24, SACM1L, ATAD1, ATP6V0D1, NDUFV1, PTPN23, LMBRD1, RAB5B, PFKL, KATNB1, MAP2, NDUFB3, GALK1, RPSA, CNDP2, LMAN2, UBE2D2, EPB41L2, CACNA2D2, HNRNPA2B1, RPL38, GART, AIFM1, ERMN, DCAKD, SDR39U1, PSMD8, NDUFA2, VKORC1L1, RMDN3, SRI, GLOD4, CLCN7, ENO1, TPD52L1, UBE2G1, CLDN11, SELENOF, SPTBN2, UCHL1, KIF5A, BBOX1, HNRNPH3, SLC2A3, RPS29, MTCH1, FTL, CADM1, AP1G1, ATP5MK, TBC1D9B, GGT7, GNAO1, YES1, GSR, C4A, CLPTM1, EIF4G2, SLC25A11, ATP6V1C1, ARL6IP5, FLNB, ATIC, MECR, RAB5A, WBP2, GAPDH, SNRNP200, SRPK2, NDUFB4, AQP1, ABHD16A, PCYOX1, KRT5, PPM1E, PIM1, BASP1, TLN2, RPS24, SLC25A1, GNAI2, RPL28, COL6A2, MNDA, PDIA4, BPGM, FGB, MTX2, CDC50A, PSMC1, ILF2, LLGL1, GANAB, RSU1, NDUFB5, TOR1AIP1, ARL6IP1, AP1S2, RTCA, AK4, PITRM1, COMT, S100A4, TUBA1A, MSN, ARCN1, LHPP, ARF5, TXN2, SERBP1, RPL7, NDUFS6, GAN, MMUT, NSF, FECH, CERS2, XIAP, RPL5, AP3B2, ATP2C1, ACADSB, DYNLL2, HAS1, MCU, NAPB, NEFM, RDX, CNTNAP1, SEPTIN5, RPL27, AHCYL1, ALDH1A2, SLC5A7, CUL3, SORBS3, CCT4, TUBB4B, SRSF3, NIPSNAP2, NARS1, PSMA7, RAB3A, NDUFB7, TARDBP, MTPN, STUB1, ACHE, ETFA, PSMC2, LIN7C, PPIA, HSPA9, QPRT, HSPG2, C1QBP, UBE2L3, HNRNPM, PPP5C, TXNDC5, COL6A1, BCS1L, OGDH, ATPAF2, CES1, STX7, THNSL1, NCKAP1, TOMM34, GNG2, DMXL2, HMGCS1, KTN1, REEP2, MRAS, RPL24, AP1B1, ILF3, GRSF1, PIP5K1C, SLC6A5, AMPD2, MRPS5, PRKAR1A, ENTPD1, MTHFD1, PSME2, PRDX1, SEPTIN3, PSME1, VWF, ENOPH1, CYFIP1, ALDH9A1, CPNE6, MAP4K4, PRKDC, RHOT2, KRT2, SCO1, SERPINB8, MAOB, SIRPA, ALDH1A1, RPL35A, SNRPD1, HAPLN2, SLC25A25, RPL35, GFUS, CDC42, NDUFS7, MRPS6, SEC14L2, GUK1, MT-CO2, KRT16, SULT4A1, GNAI3, COPB1, TAGLN, EPDR1, CUL1, S100A7, ALDH2, RAB14, GOLGA2, A2ML1, ACTA1, TRIM2, GNPDA1, UQCR10, HIBCH, TNPO1, TGM3, ATP5MF, AKAP12, KCTD12, HAPLN1, MBOAT7, PCBD1, ARHGDIA, RAB10, ATP5PD, PSMA6, DEFA1, LZTS2, MDH2, CTNND2, CCDC6, KPRP, STIM1, CCT5, ADAM23, DPYSL2, RPL12, C1QB, PRKAA1, ATP6V1D, GSTM3, YKT6, NDUFV2, TRA2B, DYNLRB1, LMNA, COL4A1, NAP1L1, DAP3, S100A1, KRT84, HSPBP1, SERPINA12, SPR, CPD, SLC1A4, ATP6V1A, VCP, CALD1, TPGS2, SEC31A, ST13, LSAMP, FERMT2, ACTB, VBP1, GOLGB1, CLPB, SEC23A, RPL8, KIF1A, ACTN4, MAT2B, SORT1, CADPS, FN1, RPS11, GARS1, CP, KIF7, TLN1, SYN2, PSMF1, ECPAS, PLCB1, FIS1, CDK5, SRPRA, ARG1, S100A11, DNAH3, YARS1, EXTL2, SV2A, ARF6, MICOS13, HNRNPH2, PYGB, WDR1, ANXA3, CPT1A, MFN1, CUTA, PSD2, PCCA, GLG1, NCLN, CORO1C, MYO5A, PYGM, SPINK5, RCN1, KRT86, ACBD7, RPS6, ANLN, HDHD2, KIF4A, SEMG1, HACL2, TM9SF4, PPP1CA, HSPB6, PACSIN1, ASS1, NDUFA7, COPS8, CACYBP, CALM3, S100B, NDUFB6, YWHAH, DHX9, APEX1, EIF3B, NDUFB10, SNRPD2, TMEM33, COA3, ERLIN2, LARP1, SAR1B, MAP7D2, COL14A1, TRIM36, PRCP, TTC1, AP3M2, ABCF2, KCNJ10, DDAH2, HABP4, OGN, BCAP31, QARS1, SRP72, DYSF, PRKAG2, ETFB, TFAM, COL12A1, CAPZA1, ERH, PDE12, CAMK2D, SPTA1, VPS29, FUS, SLC27A4, NDUFB8, RRAGC, SCGB1D2, SYNGR1, DDOST, MAP1B, PCBP2, PYCR2, CRK, DIRAS1, SHTN1, TUBB4A, LCN1, STAU2, TECR, SEL1L, APOD, PRDX4, LZIC, SARS2, OSBPL6, RPS3A, NAP1L5, SYNJ1, DRG1, AUH, SSR3, CORO1A, GNG12, PBXIP1, PSMA3, CAMK2G, PDLIM7, TM9SF2, LAMA5, SRP54, DCTN2, NUDT5, LPCAT4, SEC13, PSMC6, RELCH, CBR1, TXNRD1, CYB5B, SAA2, PSD3, NEFH, RAB7A, SH3GL2, MYO1D, CFL1, THBD, XPOT, SCGB2A1, FKBP9, RABAC1, PRDX5, GNA13, GYG1, CIRBP, CROCC, KIF2A, S100A9, DES, IGSF8, STX8, ARPC4, M6PR, ACSS3, ARF4, GNG7, CKAP4, CHCHD3, ARRB1, ME1, COX6A1, HSPA6, TMEM205, PSMB6, DSC1, EEA1, NBAS, HBG1, GSTM2, ALDH4A1, RPL18, HSP90B1, PGRMC1, SOD3, SLC44A1, TTC17, BCAN, GM2A, SHMT2, STAB1, HSPD1, ANXA5, STRAP, GLUL, GLO1, FGF1, DNM1L, PLPBP, SV2C, ECHDC1, TMOD1, RBM4B, WNK2, CRYM, CASK, FABP7, G3BP1, TALDO1, GNL1, PGAM5, LAMA4, PTGR3, SEC61B, KIF5C, PLD3, PRSS1, NIPSNAP1, CAMK1D, RPS28, TMEM192, ACBD3, CAPZB, GSTO1, RPS3, CRABP1, KPLCE, RPL3, CTSZ, LETM1, EMC8, DECR1, IGF2R, MPO, STARD3NL, PAICS, CCS, SND1, SCG2, PPM1F, HPCAL1, RUFY3, CTNNA2, TRAP1, HNRNPH1, NIT1, CDH2, PAFAH1B1, RPS21, FH, SKP1, LARP4B, NQO1, DDAH1, TIMM44, PSMD5, ALDH3A2, TUFM, HOOK3, HSPA12A, FABP3, FSCN1, SSR4, FKBP2, RER1, NAPG, HSP90AB1, CTNNB1, PIP4K2A, ATP5ME, EEF2, MYH10, KCNA2, CAT, STAT1, FKBP3, MAPRE1, ESD, CHID1, DAO, HBD, BGN, AZGP1, TOMM20, UBXN6, DNM1, CD59, SORBS2, CHP1, XRCC6, ARL3, PA2G4, APMAP, MACROH2A1, SNX5, FLNA, HSD17B12, OPA3, ARG2, RPH3A, SYP, SLC1A2, PEPD, FAM162A, ARFIP2, EIF3L, PARP1, SERPINA3, HSDL2, ATP1A2, EIF3K, PPP2R2A, CORO2A, RTN1, CD9, CAP2, DSTN, FLOT1, CARS1, PRPF19, PPM1A, KIAA0513, AK1, SFXN1, ANXA2, RAN, FTH1, IMPA1, PADI2, MYH9, ABHD12, DAAM2, PMPCB, FGG, COX7C, SEPTIN11, HDHD3, RPL29, STAU1, IPO7, ATP5F1C, DNM2, NCAN, PDLIM5, PTDSS1, S100A8, H2AC20, NFASC, CCT8, PCBP1, RPL32, PPP2CA, EIF4A1, PPA1, HTRA2, ACAT2, PRKCA, PSMC5, EIF2B5, ITGB4, HNRNPU, TOLLIP, ALDH1L1, CKM, DYNC1LI2, AGRN, KBTBD11, ALAD, DNAJB2, ITGA6, CZIB, ACTR3, RPS7, SYPL1, MAPRE3, SRSF7, CAVIN3, MRPS27, MAGED2, COASY, LONP1, COX7B, RAB2A, PURA, COL4A3, ATAD3A, EMC7, DDB1, NUTF2, HINT1, TBCB, ARF3, ALDOA, JAGN1, CDC37, LAMP1, KIF3A, ADRM1, COG1, CALML5, CLIP2, SH3GLB2, PDK3, PPT1, SLC25A29, FLII, CNN3, EIF3E, EPB42, SPCS3, PPA2, DDX17, TFRC, CORO2B, SLC25A13, CSNK2A1, SYT2, VDAC1, EMC1, PREPL, COLGALT1, GPS1, EHD2, SNRNP70, RHOG, ABCF3, MYH7B, SIGMAR1, ACAN, SLC2A1, SBDS, OCIAD1, OMG, OXR1, TUSC3, RAD23B, MVP, PRAF2, STX12, SH3BGRL3, SEZ6L, ACYP2, SRCIN1, TUBB3, PDXP, PDCD6IP, DNAJC3, ALDH1B1, ACOT1, LCP1, SLC14A1, ELMO1, UBAP2L, CASP14, REEP5, CTPS1, PFN1, PHYHIP, GPAT3, TOM1L2, AHCYL2, COPG1, AGL, ATP2B2, ATP6V1G1, NDUFS2, MRPL19, HAPLN4, RPL31, CRYL1, MYL1, AKR7A2, RPS6KA2, BAG6, LASP1, UQCRB, ANXA8L1, POTEJ, NUDT16, RENBP, DLAT, SEPTIN6, PRPS1, GALNT16, PRMT5, RPL10, BLVRA, MPI, DPYSL3, ACAA1, SYNGR2, MOG, RSL1D1, SRGAP3, AARS1, FABP5, GPM6A, THY1, SNCB, STX1B, MARS1, CLUH, FLG, LANCL1, COPS4, SLC1A3, NDUFB2, TUBB, NDUFB9, USP7, RUVBL1, NPTN, SUMO2, UFL1, TARS3, RPL13, SDC4, CAB39, SLC12A2, PAFAH1B3, FLG2, ERBIN, PRPH, TNNT3, RPS17, VPS45, HNRNPC, FMR1, ERC1, PRPSAP2, UQCRC2, ABHD10, YWHAG, UQCRFS1, ERO1A, MACF1, SBSN, SYN3, FGA, CEND1, NAA15, TKT, CRELD1, HARS1, TF, ACOT7, ANK2, PTGR1, RPLP1, RAP1B, PSMB7, AMPH, HRNR, CANX, ATP5PB, GOT2, BDH2, CPEB2, ERP44, WDR7, UBA6, SPTAN1, USP5, GOPC, EIF3I, SLC4A4, REEP1, SYNJ2BP, RPL21, DLD, NOLC1, DNAJB1, RPS15, AK3, TMX3, OPA1, PHB2, CCT6A, TUBB2B, PSAP, DUT, FSD1L, COL1A1, HNRNPL, H2BC21, GMPR2, PITHD1, GNAQ, DIP2C, SEPTIN2, SERPINB13, GSS, RPS27L, MDH1, RBM14, AHSA1, RAB3GAP2, MATR3, B4GAT1, NDUFA9, TMT1A, PTGES3, TTYH1, HBE1, SLC25A4, PPP1R12A, ECHS1, MRPS34, NAP1L4, WDR45B, HADH, LAMB2, NADK2, SLC25A20, TXNDC12, DPT, DBNL, SYN1, GABARAPL2, LAMB1, LRP1, ALPL, ZC3H15, CAMK2B, OPTN, RPL7A, ATP2A2, PRXL2A, DSP, TGFBI, RPS13, INA, RAB9B, FDX1, EEF1A2, DUSP3, UBA52, RAB21, HLA-A, MARCKSL1, SMAP1, RALY, ADK, FXR2, ELP1, GGT5, EIF4E, DNAJB11, ERGIC3, TIMM13, PHKB, PRKACA, PIGS, TPPP3, LNPK, OLA1, PIN1, PTPRZ1, PSMA1, LYPLAL1, KLK7, COX5B, LYPD5, UCHL5, RBP1, PPIF, PAK3, BRI3BP, COXFA4, SUB1, PREB, SET, EPB41L1, JAM3, MVD, COX7A2, TPPP, ME2, POGLUT1, GLS, LRRC8A, ANXA4, H3-3A, DNAJC7, WDR13, SLC6A15, CLASP1, GNB5, RPS19, LGALS3, CCT2, LGALS7, HNRNPR, VAPB, CALU, APOB, ERLEC1, ACSBG1, OAT, CNPY2, METTL4, RPL15, RPS16, APOOL, CSDE1, VPS18, RANGAP1, ATP1B1, DMD, SCARB2, LIMS1, G6PD, MFN2, COL21A1, HAGH, TM9SF3, NCAM1, USP14, SF3B1, USP9X, SLC3A2, RPS15A, LSM12, IDH3A, RPS4X, SPTBN4, KRT36, GSTK1, NDUFAF3, KYAT3, SNCA, MAPRE2, HNRNPD, GDI1, PEX5L, AP2A2, LTA4H, LRRC59, AP1M1, POMGNT2, EIF2B3, ITM2B, KRT23, MYH1, NME1, NACA, RPS12, VTA1, FMNL2, ACAT1, CHMP4B, APRT, GSTP1, EIF4H, PCYT1A, NT5E, PCYOX1L, MTCH2, TARS1, LGI3, TIGAR, SEC22B, CISD1, AFG3L2, ABAT, HSD17B10, S100A2, PPP3CA, RPS2, GBE1, RPLP2, TMX4, ANK1, SLC25A22, PDCD6, PRUNE2, SUCLG1, TFG, CPE, BCAS1, CTSA, EIF4B, PCBP3, ALCAM, SARM1, PC, PCCB, GYS1, PFDN6, COX6B1, TPT1, STXBP1, CAPRIN2, DHX30, CSE1L, PLEKHB1, CARNS1, RANBP1, GDAP1L1, GRIPAP1, ATP1B2, MT-CO3, NUCB1, MAG, NDUFA8, PGAM1, VPS4B, DBN1, PSMD14, KRT6C, EHD3, LAMA2, FAF1, PIP, CKMT1A, GMPR, FASN, AASDHPPT, UBE2D1, RPL37A, CAPS, PFKP, PRDX2, DNAJC19, IQSEC1, DDX39B, SUGT1, KRT80, ATXN2L, H1-2, RPL19, DYNLL1, ATP6V1E1, MT-CYB, ALDH5A1, FBXO2, FAM234B, MBP, DAZAP1, COPS7A, MPST, CAPNS1, NDRG4, INF2, FARSA, TBCA, SLC25A6, RPL23, ACAA2, NES, THEM6, ALDOC, FUNDC2, EIF5A2, EIF2S3, HP1BP3, TINAGL1, KRT8, NDRG3, SNRPB, EIF3D, PVALB, HSP90AA1, TSLIG3A, ATP5MG, RRAS, NUDT2, TUBA1C, RPS27, OTUB1, USP10, UQCRQ, ABHD11, NUDT3, NPEPPS, SH3BGRL, HSD17B8, VGF, PLS3, EHD1, SERPINB3, GPI, FN3KRP, CYCS, CYRIB, KGD4, DCD, NEMF, RNH1, DYNC1I1, AP3M1, TUBB6, RAB5C, RTCB, SPTBN1, CDC34, UBQLN1, RCN2, RPS18, HSD17B4, AIMP1, OGA, SAMM50, ATP1A1, SLC25A12, HMGB1, PDIA6, GSTM1, ATP9A, PEBP1, RAB18, AHCY, HSPA5, CAPZA2, APOO, TSN, VWA8, SPTB, MGST3, SLC32A1, EMC10

Column: media-2.xlsx-DEPs_FC_1_BHsig-Gene
Caption: (196/198) of which were decreased in ALS MNs relative to CTL MNs (Figure 1D, **Supplemental Table S2**)  Supplemental Table S2: Significantly differentially abundant proteins identified in human ALS vs. CTL MNs (TDP-43-agnostic)
Genes (198): RPL3, TM9SF4, HNRNPA1, RPL18, DNAJB2, USP5, CALM1, IQGAP1, HSPA5, ATP6V1E1, RPL10, SNRPD1, HARS1, HSP90AA1, CCT2, HSP90AB1, PA2G4, MAP2, FARSB, H2AZ2, G3BP2, CTSB, RPL19, APOL2, HSPE1, RPL27A, PDIA3, RPS9, G6PD, RPS14, ARF3, RPS13, NIT1, PRAF2, RPL22, PPIB, FBXO2, TLN2, ELOB, KRT18, DLD, RPS25, MT-CO2, RPS26, KTN1, RPS7, H2AC20, NEFL, EEF2, NUCB1, NCLN, RPS19, FXR2, MAPRE3, HNRNPH1, PSMA1, ANKFY1, RPS11, RPL5, RPS3, RPL11, YWHAH, BCAP31, UCHL1, RPLP2, HMGB1, CLVS2, ATP6V1F, STT3A, RPLP0, RPS28, CKAP4, EPRS1, RAC3, EPB41L3, NEFH, DDX3X, RPL35, COX5A, MARS1, MTHFD1, CDC37, MPZ, RPS8, ENO2, DDAH2, SLIRP, CAPN1, RPL13A, DYNC1I2, RPS6, PHYHIP, PURA, GSS, MYH14, ALDH7A1, RPL28, ATL1, HSPA12A, RPL27, GOLGA2, UFL1, H2BC18, CANX, SNX3, HYOU1, EEF1D, HACD3, FARSA, TARS1, RPL15, PSMD8, CCT6A, PSMC1, FKBP3, LRPPRC, CYCS, RPS16, DARS1, RPL4, OGDH, RPL7A, RPS10, RAB6B, RPL14, VPS35, PCMT1, HSP90B1, SLC25A1, CCT8, RPL13, GFAP, IARS1, DYNLRB2, TPI1, QARS1, RPL36A, FABP7, EIF5A, RPS15A, IMMT, RPL12, RPL35A, EPHX1, RPS20, RPL34, NOP56, COX5B, TAGLN3, PLS3, DSTN, GANAB, CCT7, CCT3, RPL7, RPL10A, CCT4, RPN1, MTDH, CALU, RPSA, S100A4, ERP44, TCP1, NCAN, RPL24, H1-4, PGRMC2, RPL31, ANXA11, TUBB3, RPS27L, RPL21, PPIA, NDUFB2, ATP2A2, RPL30, RPS5, WDR37, DNAJB1, KIF21A, YWHAZ, EIF4A2, RPL18A, COPB2, RPS4X, RPS18, EEF1G, AHCY, USO1, RPL23A, CPNE6, RPL6, EIF3A, ATP5F1B, VCP, RPS3A, PDIA4

Column: media-5.xlsx-CTL_vs_NON-Unnamed_4
Caption: dataset (Figure 1D-E, Supplemental Table S2) and normal-appearing ALS MNs relative to CTL MNs (**Supplemental Table S5**)  Supplemental Table S5: Stage-to-stage TDP-43 histopathology stratified protein abundance fold change in ALS MNs
Genes (1343): PSMD6, SPRR3, MOBP, PIP, LSAMP, WDR7, SCD5, CYB5A, GSK3B, IGF2R, CADM3, PLCD3, FUS, LAMB1, PEX14, SEMG1, ADAR, HYOU1, GNAS, POTEF, EMC1, RBM3, RNF40, PTGDS, PRMT1, MBNL1, COPA, AHCY, EHD2, CPNE1, NBEA, MAG, TWF1, NRCAM, PTGR1, CDC42, DRC4, PRDX4, FN3K, PRDX2, AGL, TPR, ATOX1, RAB1B, ESYT2, TBCC, EXTL2, SLIRP, ILK, NPC2, RAB35, UBR4, GHITM, EIPR1, CD44, ALDH2, NSF, CAV1, OXA1L, SRP72, PGAM1, XRCC6, NCOA5, MTSS2, PCBP2, OXSR1, RAB1A, DFFA, SRC, CD46, PYGB, SNX5, RAB8B, CFB, STRAP, RACK1, FABP7, FKBP2, PIGK, NTPCR, NUDT5, PARVA, STX4, MAP6, CALB2, MACF1, MECR, NID2, MIEN1, WDR1, C2CD2, CENPU, MYH2, TIPRL, DHCR7, GLRX3, TPD52L2, MYO1C, SRPK2, PRKRA, SCRN1, VAPA, LHPP, HNRNPR, NOVA1, CLCN6, ATP9A, AP2A2, SCFD1, RBM14, VPS29, IDH3A, STAU1, RTRAF, SNAP91, LSS, HEBP1, TIMM29, HADHB, TAPBP, AP2B1, PALLD, MYH14, DNPH1, UBE2N, DDX3X, DMKN, TXNRD1, PGM3, HINT3, IDH3B, SNX3, MMP9, ASAH1, STK39, AMPH, FSCN1, PIN1, PCBP1, PTCD3, SUSD2, STIM1, PRAF2, TUFM, SIRPA, HSPB1, RTN4, PLD3, RAB2A, RAB18, CD81, TPM1, DUT, SUMO2, SLC1A4, PROCR, STX16, NEFL, VTA1, RAP1GDS1, PPP2R1A, LSM3, DDX42, RPN1, CD9, P4HB, UMPS, TSN, LZTS2, ABI1, COMT, SRP68, SCO1, RTN3, PSD2, AP3D1, VSX2, HUWE1, PDIA6, CCS, PRPS1, HGS, STMN1, NDE1, IRGQ, FXR1, ELMO1, ATP5PF, EEF2, EEF1A1, LYPD5, ACTN4, TMX1, MYO5A, LGI3, GNB5, MTCH2, APEX1, SAA2, RELCH, MCAM, COPS8, EEA1, AP3B2, CCAR2, HK1, DDX5, PARK7, AGK, NACAD, RAB5C, ECPAS, OTUB1, FIS1, PAFAH1B1, TIMM9, KDSR, NDRG2, REEP5, FBLL1, SF3B3, HACL2, FN1, RCN1, TMX2, NACA, MTX3, TGM2, EIF3J, MFN2, RAB9B, TRA2B, UCHL3, DCLK1, NDRG4, FBXO7, MXRA7, ACBD7, INF2, ACSS3, HAGH, HBE1, PGM2, CAP2, NPM1, KCNN3, CYP21A2, COTL1, SRSF7, PLIN1, DLD, KRT82, OMG, PA2G4, TPP1, THEM6, CADM4, DCTN1, KRT86, RMDN3, CRYM, PREB, APOL2, EIF3A, OPA3, SAR1A, FBLN1, IPO7, GAA, ALCAM, RPN2, IPO9, PRDX6, ATXN2, ARL6IP5, SYPL1, CD99, DECR1, HMOX2, ISOC1, ACLY, KCNA2, UBA1, ALDH5A1, F13A1, SAR1B, ZG16B, RBMS1, SYNC, EMC3, GSTM2, TBCA, PMVK, ARL8B, CMC1, TNNC2, MTCL3, EIF3D, ABCA2, NFS1, ACSL6, ARPC4, ANLN, BANF1, SYAP1, NPM2, MYH10, ERMP1, VAT1, CISD1, AIP, DEFA1, ENPP6, TNNT3, IDH3G, KTN1, DHX36, POF1B, MCPH1, MESD, CAPZB, LAMB2, MNDA, C1QC, CD47, AGRN, HDGF, RAB21, DAAM2, PSME1, SFXN1, CALM3, MCCC1, KRT36, SNTA1, CMC2, MANF, UBE2M, LASP1, STX1B, GSDME, UQCRH, NOP58, LMBRD1, COX7B, LIN7C, CLCN7, BZW1, RIDA, SKP1, OSTF1, UCHL5, AMBP, MBP, PAK3, ARF4, DDAH2, MCU, RAB3D, SACM1L, DYSF, SCYL1, RAB3A, PURA, LRP1, PHPT1, MYO5C, EPB42, CALU, PGAM2, ATAD1, UBA5, IVD, LMAN2, TMEM35A, HIBCH, ACBD3, LUZP2, ERVMER34-1, PRDX5, SRSF1, RAC1, PPIF, ERO1A, XPO1, TWF2, GLRX5, MYLK, RSU1, CLDN1, GOLM1, NENF, RAB17, KCMF1, OS9, CAB39, ALDOC, PLEC, SEPTIN8, CPEB4, DCTN2, DDB1, PPIB, NEFH, DHRS7, SPTA1, PPP1R12A, WDR77, ECI1, COPE, EMC2, CNTN2, EIF3M, ESYT1, UBXN1, TMOD2, CLCN3, CBLN1, COX5A, MT-ATP6, ANXA5, MAPT, GPD1L, LYPD3, TNPO1, SDHA, ECI2, SLC44A1, P2RX7, ARF1, SFXN3, NUCB2, CUTA, HADHA, FMR1, GSTO1, APMAP, SEPTIN11, PUF60, TLN2, TGM3, FKBP3, GYS1, GPAT3, PALM, EPDR1, GLOD4, ARL1, ABCD2, RABL3, VDAC3, TRAP1, EBP, ERP29, PPM1A, LY6D, BPI, HINT2, HTRA2, CYCS, KANK2, ABR, UPF1, CNTN1, SRSF4, GDAP1, RAB5B, SEC62, ANXA4, GNAI1, AP2M1, KIF5A, PTGES2, SRSF3, FDPS, DBNL, FERMT3, KPNB1, DNPEP, CSPG4, CCT6A, COQ9, TNNI2, PLCB1, NUCKS1, LAMA4, THOP1, RHEB, COPB1, HLA-C, QKI, CDK5, BDP1, BTAF1, CPT1A, KIFAP3, ACYP2, NCEH1, HDHD2, ADD2, ANXA3, EMC7, SEPTIN9, TRPV2, ACAA1, GGH, FCSK, GANAB, G6PD, ASPNAT, EIF3B, SFPQ, CROCC, LAMA5, RHOC, LZIC, LUM, ATP6V1F, ACADM, SART3, CLIC1, RDH14, PGM1, CPNE3, REEP1, ARL2, DCTN4, ORM1, LAMP2, NMT1, MT-CYB, FAIM2, AQP4, PTPA, UQCRC1, HSD17B10, HNRNPL, HSPB8, TTYH1, WDR13, AIF1L, TPPP, C1QBP, SPCS3, HNRNPU, LDHB, LDHA, SOS1, GFAP, PTGR3, ALDOA, PODXL, UQCRB, NAA15, SUGP2, EEF1D, ISYNA1, PDCD6, ARF5, ACAD9, JAGN1, CAP1, PALM2AKAP2, NDRG1, BASP1, C6orf58, HARS1, NPC1, ACOT9, KIF3A, GMFB, SELENOF, KLK3, DCD, GNAQ, SDHB, HBG1, GPX1, TAMM41, ARF6, EMC10, ARCN1, AHSA1, UFL1, FMNL2, RAB3C, GNAZ, ITM2B, NME1, PHF24, ACOT1, MCCC2, GRIK4, STUB1, SYN3, S100B, PRTN3, DDOST, PGAM5, PACS1, FAM3C, IPO5, WDR37, EMC8, NAGK, APOO, RHOA, VPS35, MFN1, PGS1, ATP5PD, RO60, ABCE1, KRT83, VWF, FXN, GALK1, COX6C, WBP2, MCAT, MOGS, ITIH1, PABPC4, OPTN, VPS52, EMD, NIT2, CUL1, BRK1, MYO1D, RGS7, ACTG1, VAPB, TPM2, MYL6, TAPT1, PALS2, FKBP9, ITIH5, SYT2, CDC37, TMED7, COPS4, MLF2, GRIK5, GPX4, IGLL1, SCN2A, PFDN5, PTMA, DPP7, MMRN2, BAG3, LAMA2, SV2C, GLTP, VPS51, VGF, GGT5, APOE, OGDHL, PABPC1, RBMX, STAT1, SYNJ1, NCAN, CTBP1, MICOS13, HSPA9, TOMM34, ISOC2, ATP6V0A1, ANXA6, RALA, COPZ1, PRR4, EIF3I, SNX12, BLMH, UQCR10, PIGR, CHID1, FLOT2, GPHN, PPP5C, PLOD3, DMXL2, RASIP1, VASP, HINT1, SULT4A1, CNPY2, NUTF2, SRP54, DSC1, SNX6, NCKAP1, SV2A, HSDL2, PIM1, COPS5, MTX2, TYRP1, TFG, GPM6A, PSMD2, CHDH, RFK, WNK2, SBDS, MMGT1, RAB6A, FLNC, U2AF1, SEMG2, KPLCE, NCDN, DCLK2, SET, HBD, SYN2, KLK7, FLII, CRIP2, UQCC2, ASPH, HDHD3, PIGS, STAB1, SRSF6, PEPD, LAMP5, SRPRB, HLA-B, CNN3, CLIP2, YKT6, RTCB, PMPCB, PEA15, PPP1CB, UBXN6, ZNRD2, NOLC1, SFXN5, GFM1, GRB2, SLC26A3, TKT, FABP5, ATP5ME, RCN2, PRDX3, GNA11, SAMM50, RRBP1, AP1M1, OAT, PSMD7, RAB4B, RHOG, DAD1, EIF3E, UQCRQ, ILF3, TMPPE, SYNPO, GGCT, COASY, CBR3, GNAI3, COPS7A, GNA13, HSDL1, ISCU, VPS4B, PCBP3, HNRNPM, MTDH, NBAS, DAO, ANXA2, NAMPT, CALD1, KLC1, ARRB1, AQP1, STX7, NTM, DDX1, LMAN1, H2AZ2, CPEB2, COX5B, CERS2, CSRP1, STS, PSMD4, RHOT1, NOL3, RDH13, ACSL3, PREP, CCN6, LMNB2, NFU1, NME2, TMED4, ITIH4, IMPA1, CADM1, PLCD1, DHX30, FBXO2, NQO2, ARF3, GET3, AHSG, MAP1B, PHB1, PTMS, KIF5C, TPPP3, ACTN1, MX1, DCN, CSN2, PURG, MT-CO2, TRA2A, GAN, CTSG, DNAJC19, CDS2, ERH, FAF1, PEBP1, BCAT2, KPRP, GSTK1, C1QB, ARL3, CKAP4, STOM, B3GALT4, BCAP31, U2AF2, EEF1G, ARFGEF1, VDAC2, XRCC5, GSTM1, COPB2, FGF1, DRG1, NOP56, TFAM, LIMS1, CSE1L, CD38, HEBP2, GMPR2, DDX17, QDPR, SNX1, RAB14, RHOT2, MATR3, GPAA1, DPP3, ANXA11, CYB5B, SYNE1, BNIP3, RAB7A, RRAGA, MEST, CRYL1, SIAE, ARPC2, PPM1F, PON2, USP9X, ITPK1, TPM3, EIF3K, WIPI2, ACOX1, SERPINA3, CISD2, FLNA, PSMD3, ECH1, MLEC, DSC3, WFS1, ACSL4, GSTM3, TPP2, GNAI2, CDSN, VAC14, TFRC, CD59, TIMM44, NUBPL, LMNB1, MVP, FLOT1, TIMM50, SMTN, UBA6, TOM1, STX8, EIF3G, KIF5B, ELAVL1, FSD1L, JAM3, HOOK3, AZGP1, SF3B1, CBR1, GMPR, FAS, HNRNPC, PDE12, MYEF2, APOB, HACD3, DDAH1, VDAC1, SLC25A6, CALR, CSRP3, TGM1, EPPK1, WDR45B, EIF1, COA3, MOG, HNRNPK, CDS1, ETFB, NCAM1, PSMF1, MTCH1, ATP5MG, PPME1, CRK, LMNA, RGS11, STX12, TSPO, AP3M2, UQCRC2, NT5C, MYH7, STAU2, ANXA7, CRKL, HLA-A, TBCD, PTBP1, MTPN, SND1, UTRN, RAN, BSCL2, RBM8A, NCAM2, KIF2A, MPC2, G3BP2, VWA1, POTEJ, STMN2, HPRT1, UBA3, TPH2, SRSF9, BDH2, NCS1, UCN, L1CAM, SRSF2, VPS45, PCCB, ABCF3, COX7C, A2ML1, AIMP1, FHL1, CLPB, AIFM1, SNRPD3, EHD1, AP2S1, CSDE1, BDH1, TMX3, TUSC3, TPD52L1, DDX46, SERPINA1, MYH7B, CLU, CNDP2, SVIP, PCCA, SNX2, ARSB, PRDX1, GRSF1, GOPC, NEFM, TMCO1, HMGB1, NOMO2, PHB2, MT3, ARPC3, PRKDC, AP3M1, DNM1L, MYL1, C1S, APOD, CYRIB, EIF3C, AP2A1, TRIM2, POMC, PDIA3, NONO, C1QA, TXNL1, HNRNPD, ANK1, RPL14, SDC4, MATN2, CLIC4, DDX6, CHP1, FKBP4, BAG6, LCN1, PSMD5, GPC1, PPOX, TMOD1, ATP5PO, ETFA, RUFY3, GSTZ1, DHX9, TRIM28, FKBP8, CPT2, RTL8C, ISCA2, MAT2B, RBM39, PADI2, GPM6B, GNAO1, VCAN, DUS3L, DTNB, DIP2C, PYGL, ALYREF, NQO1, GGT7, DMD, SPAG1, SLC30A9, TTC1, MPI, SLC44A2, FXR2, TPM4, BCAS1, NIT1, NOVA2, REEP2, CD63, NUCB1, UBE2O, CUL3, SUPT20H, RENBP, TJP2, AP1G1, TIGAR, PDIA4, MYADM, LDHD, TECR, KHSRP, STT3B, SEC13, SSBP1, BIN1, VAMP1, KCNC3, ECEL1, GDPD3, LETM1, TLN1, DSG1, NEDD8, PYGM, ADK, CDR2L, TTC17, ACOT7, TOMM20, ATP6V1D, SPRY4, ILF2, MYH1, CAND1, GNL1, TSFM, NUMA1, PCBP4, CLVS2, PABPN1, PSME2, RAP1B, ACTB, MYH11, DNM2, NCLN, PRPF19, SMAP2, EIF3H, SEPTIN10, SEPTIN7, RAB6B, MGST1, PPP1CA, EEF1B2, OLA1, KRT84, THY1, PSPC1, MRS2, STIP1, RAB10, FBN1, ELOC, PLLP, RRAS, CPNE6, RAB5A, APOA4, S100A6, SCP2, VAMP2, CTSA, NEMF, RALY, GSDMA, FAF2, PTK2, SEPTIN6, SNRPD2, PSMD1, APOA1, RALB, CCDC6, MAP1A, SRPRA, CSNK2B, LARP1, PRKAG2, NID1, AP1B1, CPEB3, SRP14, TPT1, BCAM, KIF4A, TIMM13, TMED9, MT-CO3, GPNMB, KIF7, ELOB, HSPB6, DCAKD, TMX4, PTGIS, SQOR, G3BP1, HABP4, COPG1, DAG1, PFDN6, SNRPD1, RER1, GSTP1, SCFD2, LAMP1, BLVRB, AIMP2, RCC2, SYK, ARPC5, MTX1, LAMC1, GRHPR, PDK3, CRYAB, MECP2, PLIN3, GNPTG, CD151, ADH5, SACS, IST1, CIRBP, CD82, HBB, PRG4, MYH9, PSMD8, ERP44, PPT1, NDRG3, XPNPEP1, PRELP, ABCF2, OSBP, EHD3, PTBP2, HNMT, RHOB, OPA1, LYRM4, MFF, SEPTIN5, PGK1, ODR4, MSH2, SLC14A1, KIF1A, CNTFR, CZIB, GSX1, MBOAT7, VAT1L, SEPTIN3, SEPTIN4, EIF3L, ASNS, NFASC, PPIA, SYTL4, ABCG2, BCAT1, NUDT3, JCHAIN, KYAT3, CD14, ENAH, SBSN, DCXR, PPID, C4BPA, PNPO, MLC1, UCHL1, LIMK1, TBCB, HECW1, STAT3, PARP1, STT3A, GDPD1, FNTA, EPB41, CLINT1, GSTT1, AMPD2, MPC1, PDXK, CNN1, GPD2, TNNT1, PHGDH, DCTN3, FLNB, ACSF2, IGSF8, H1-0, RBM4B, SCG2, BTF3, MUCL1, ADD1, FUBP1, DHX15, COPS6, CADM2, ZYX, ADRM1, BST2, MGST3, ANXA1, EIF3F, NPTN, ACAT1, SLC32A1, APEH, ABCB9, RTCA, ANK2, SYN1, CMBL, OGA, ERBIN, SPTBN1, MYOF, RTN1, EXOC2, BNIP1, RAB6D, MFAP2, TNS3, MIF, TPRG1L, GLIPR2, CAPG, DMAC2L, AOC3, MAP4, USO1, PYCR2, STBD1
